Paper: PMC4389229
Gene lists read by software from the paper's tables and supplementary files (Rummagene). Names were converted to human gene symbols, whatever the organism studied; row order is not kept.

Column: ncomms7533-s1.pdf-16-Unnamed_0
Caption: Supplementary InformationSupplementary Figures 1-9, Supplementary Tables 1-7, Supplementary Methods and Supplementary References
Genes (30): BAG2, C1QBP, CCT2, CCT3, CCT4, CCT5, CCT7, CCT8, FEN1, FXR1, HELLS, HMGB1, HSP90AA1, LRRC59, NUDT21, PARP1, PPIB, RPL22, RPS17, RPS18, RPS23, RPS25, RPSA, SRRM2, SSRP1, SUGT1, WDR76, XRCC5, XRCC6, ZC3HAV1
